Paper: PMC12205070 (part 1 of 2)
Gene lists read by software from the paper's tables and supplementary files (Rummagene). Names were converted to human gene symbols, whatever the organism studied; row order is not kept.

Column: 41467_2025_61222_MOESM4_ESM.xlsx-P2_Cluster0_regulons-TF
Genes (7): KLF2, HCFC1, KLF8, E2F1, TFDP1, BRCA1, KLF6

Column: 41467_2025_61222_MOESM4_ESM.xlsx-P2_Cluster1_regulons-TF
Genes (5): TFDP1, KLF6, BRCA1, E2F1, KLF2

Column: 41467_2025_61222_MOESM4_ESM.xlsx-P2_Cluster2_regulons-TF
Genes (10): RARA, RARG, KLF6, KLF2, E2F1, E2F3, TFDP1, HCFC1, KLF8, BRCA1

Column: 41467_2025_61222_MOESM5_ESM.xlsx-DE_markers_TAL1_scenic_reductio-Unnamed_0
Genes (1016): SPRED2, ORC5, PPIA, POLE3, TCF4, CCNB2, ADCY3, SGTA, H2BC21, DYNC2I2, SMS, BUD13, CMSS1, H1-4, GUCY1B1, GTSE1, ANP32B, MACROD1, GRM7, PALS1, HPS4, FUNDC2, GPC6, SASS6, HNRNPF, POLD1, TNFRSF21, SRM, LRP6, PSMB5, DHFR, NHP2, SORT1, UCHL5, CASKIN2, EPB41L2, NUP58, MRPS2, COPS8, TROAP, NDUFAF6, BCAT1, H4C9, CENPA, WDR62, GNB1L, LRR1, SIMC1, RAD51AP1, PPIH, HMGB3, HMGA1, THRB, ZNF711, PARPBP, PAXIP1, CD8A, NAP1L1, SMO, TOMM20, CCDC86, PAQR4, KMT5C, ZNF85, ZWILCH, IMPA2, BLM, ADCK2, RBBP8, ZNF519, LRP4, ILDR2, METTL21A, HGH1, PRPS2, NUDT21, NLGN4Y, COX7B, BANF1, QKI, GFI1, TMEM201, ANXA5, ADGRA3, HFM1, PPM1G, RNFT2, CENPI, ZWINT, LUZP2, CKAP2L, TCFL5, KNL1, MZT1, POLR2D, PPARGC1B, LZTFL1, H2BC18, EZH2, MSH6, NOP56, ILF2, HLTF, MPHOSPH9, RPS12, ZW10, NOAZFP, RTCB, CEP295, SNRPA, TMEM132D, ATRNL1, GSG1, MRC2, DENND5B, GXYLT2, H4C13, SELENOI, MCM5, IDH2, HES4, PITPNM2, FLNB, DIO2, HELLS, LARP1B, MKI67, PSIP1, TUBG1, H4C1, EML6, STEAP1B, GJC1, CDH7, H3C2, UBA2, CCT6A, TIMELESS, ROBO1, PLCL1, PLXND1, GINS3, MRPL11, UGT3A2, CHAF1B, NRIP1, H2AC13, RAD18, BMPR1A, H4C3, FANCM, SAC3D1, POLD3, PRUNE2, SNRPD1, THOP1, ADAM9, MEA1, RTRAF, TUBA1B, MXD3, PSMB9, HADH, NDUFA1, MIS18BP1, QSER1, MAJIN, SCN8A, SREBF1, ALDH5A1, DDX11, SHCBP1, RCC1, NCKIPSD, NEURL1B, DCBLD2, ASF1B, TP53, ACTL6A, FHL1, TPX2, EIF2S1, SCML2, SLC1A4, H2AC11, TOPBP1, CEP152, DLAT, H2BC11, PHLPP1, DNA2, PABIR2, ZCCHC8, INCENP, RANBP1, RFWD3, CENPE, CAPS2, E2F8, ABCA1, HMGXB4, GRK3, NUP35, CHEK1, RPS6, RUVBL2, E2F7, NEMP1, RPLP0, CHAMP1, VDAC1, CDK1, PABPC4, USP37, COXFA4, PLXNA1, RAG1, MPP1, H2AX, GINS1, POLDIP2, AURKB, RAD54L, CALN1, H2AC6, NUF2, AGBL5, ALDH1A2, ORC6, KNTC1, CFAP20, TTK, TTLL12, DHX15, SLC15A2, CCDC18, H2BC4, NETO2, H2AC8, KIF14, IRS1, ZNF43, RRM2, ZFY, SLC29A1, SMC3, FAM111B, ACO1, TFAP4, GSTP1, CASP2, UNG, BMAL2, WDHD1, MND1, BRIP1, MCM6, RPS13, GTF3C5, NCAPH2, SGO1, SLC25A37, DCC, ZC3HAV1L, FGFR1, SGCD, CENPO, PSMG1, HSPH1, OGFOD1, ACOT7, H2AC25, JADE1, MGME1, CNTROB, DTX1, CCNF, CDC7, RAN, IGFBP2, REXO5, LRRC58, SNRNP25, PAICS, KANTR, ST6GALNAC3, CSGALNACT1, KHDC1, RPL8, STK3, CHRAC1, RRM1, DBF4B, SFXN2, H2BC9, CARHSP1, RPL23A, AK5, RPS2, DDX39A, MRPL37, PRKDC, WEE1, IPO7, CDKN2C, PLK4, DEK, CD40LG, ZNF726, MYO1B, VMA21, SFXN4, CDC6, FAM111A, SMC4, NDUFB10, NDUFS8, KIF15, FGD6, RACGAP1, NEDD1, ADGRB2, MLEC, WDR90, CENPU, CDT1, CDCA7, MCMBP, H2BC8, RNASEH2C, ZNF331, BRCA2, NUCB2, ALG5, TIMM13, BACE2, RAD51, BRCA1, KIF3A, H2BC17, TEX2, BAHCC1, TOP2A, TNRC18, BAZ1B, CBX5, CEP78, SIGMAR1, SAE1, SMC2, E2F1, HACL2, H2AC4, SPARCL1, SGO2, KIF18B, PPP2R3B, GGA2, KIF18A, C12orf57, RIF1, BRI3BP, UCK2, HAT1, MTHFD1, RPS5, ASRGL1, SRPK1, ZNF618, CEP55, SCG5, NDUFB11, CCDC14, CACYBP, NUDCD1, PARD3, DUT, ERH, H3C1, CEP41, PTK2, MRPL4, H4C5, RPA2, H2BC12, LSM3, MYBL2, KIF4A, FANCG, CENPK, WDR5, CR2, HMGN2, UTP14A, XRCC6, STXBP1, AP3M1, TFDP2, PGP, CLPP, PSMB2, MMS22L, RCCD1, CCDC171, SEPTIN8, CCNB1, TFDP1, SUPT16H, SMAD1, B3GALNT2, ARHGAP23, MNS1, OXCT1, NASP, MRPL57, FBXO5, H2BC26, BEX3, POLH, NEO1, PAWR, CDK5RAP2, LRRCC1, BOP1, CCDC150, BTBD3, CTNNAL1, DIAPH3, ME3, ADAM22, H2AC15, RPL36, CASP8AP2, NFIX, DSCC1, HPRT1, NETO1, CENPN, SLC2A13, CDC45, PDSS1, PM20D2, PSAT1, SLC38A5, ITSN1, ALG3, KIF24, CENPX, DNMT1, WWOX, MCM2, H3C10, ZNF367, GMNN, GAPDH, PKD2, STIL, NUTF2, GINS4, FANCL, SRGAP2C, SCMH1, ORC1, FKBP4, CIP2A, PPIL1, TRIM9, RAPGEF5, CKAP5, RFC4, USP49, CHRNA3, H2BC15, UBL4A, CHEK2, RPL27A, SLC16A1, SHMT1, JAM3, RNF150, NEDD4L, SLC17A9, CORO1C, SPC25, MTHFD1L, XRCC2, COA1, CCDC138, EIF4A3, SEPHS1, HDGF, ATAD2, NUDT1, PIK3CB, CCSAP, PA2G4, RPS15, HNRNPLL, H2AC12, DDIAS, H3C7, MZT2B, LSM2, TCF19, GPC4, ZNF730, CTDSPL2, TBC1D16, PTPRD, JADE3, FRMD6, WDR12, RBBP7, RFC5, PPIF, SHMT2, FBL, CYC1, PCGF6, HSPD1, HAUS1, UBE2E2, ZAN, CDCA5, EXO1, ECI1, NCAPD3, TMEM237, KIAA1217, CSE1L, TUBA1C, GAS2, ATIC, NOM1, SETBP1, PASK, RPS21, SENP1, CEP97, RPA3, EXOSC2, FAM221A, TSHR, FHL2, PLK1, CIT, IPO5, POLE2, ESF1, MAT2A, ABCG1, NOCT, PSAP, PTPN3, SLFN11, RFX8, TNS3, BIRC5, UHRF1, PCNA, POLQ, WDR76, ATAD3A, FRMD4A, AKR7A2, CDC25A, NUP37, SLC7A1, NCAPH, ALCAM, OIP5, LTBP1, NLE1, PRXL2A, PLS1, CCT4, ATP5MC1, CENPF, CTDSPL, ATN1, H3C3, UBE2T, CCNI2, IZUMO3, TMA16, PKP4, KPNB1, SPDL1, USP28, DTL, PHGDH, PSMC3, LMNB2, SIVA1, TPI1, ANTXR1, CEP131, CDK2, SPC24, H4C2, RFC3, POLA1, GKAP1, H2AC17, TYMS, KIF11, CENPV, CLSPN, TMEM38B, H2BC10, SMAD6, CCP110, CISD2, EEF1B2, BCL11A, FOXRED2, PROM1, SH3TC1, LYAR, SF3B5, PEX5, LIG1, KLHL15, NUCKS1, UNC119B, TDP1, CDC25C, SKA2, CCT3, MDH1, CCDC85C, LRRC45, RPL23, RNF26, TM7SF3, SLC25A40, HNRNPAB, PDE10A, DBF4, MRPL27, TAF6, OTUD3, NUP205, RAD51C, ADAMTS17, PEX5L, HNRNPD, CCHCR1, MELTF, TMEM132C, MPND, KIF20B, ECT2, PAK1, PKN3, CDH18, MAD2L2, CCNA2, PFDN1, NFYB, KIFC1, NAXE, DCTPP1, MAGOH, SRSF10, H2BC13, NUCLEOLIN, AK2, CPNE2, VRK1, STS, KMT5A, H3C12, TANC1, IFRD2, CABLES2, CDK4, CNTLN, POLD2, TMEM106C, NEIL3, ST13, CHTF18, CEP70, MARCKSL1, CYCS, ATP5PF, PRR3, FOXM1, TRAP1, SNX5, PPA1, RAD54B, ARPP21, NCAPG2, KHSRP, CD1B, SNRPF, PRIM2, KIF20A, KIF2C, TNFAIP2, EBNA1BP2, RCL1, STIP1, VKORC1L1, CEP72, GNB4, NLGN4X, MAD2L1, NPM1, HIRIP3, RAD23A, MZB1, GALNT2, NECAB3, CENPH, AFG2A, CDCA4, ELP5, DSN1, NOTCH3, RMI2, CCNE2, MYO7B, NUP107, GOT2, EAF2, SKA3, GMPS, TUSC3, RPL38, KIF23, GXYLT1, MRPS34, WDR4, MTBP, NDC80, H2AZ1, DCK, E2F4, POLE, NET1, ARMC1, MAST2, ESCO2, VASH2, NDC1, KPNA2, TRIP13, UBR7, TICRR, CD1E, KLHL23, CHAF1A, ERLIN1, TUBGCP4, LMNB1, H1-3, TUBB, GPSM2, ASAP2, STMN1, H4C4, STOX1, ZRANB3, PDE3A, RHOU, GSTCD, TMEM11, PLEKHA7, RTTN, SLIT1, POGLUT3, HAUS8, DEPDC1B, NCAPG, MYC, EIF1AD, KIF22, SLC44A1, PRMT3, NGF, ATP5MC3, ARHGAP33, HMGB2, SLC8A1, CSMD1, SYK, ANLN, SLCO4A1, MTRFR, AHCY, CKS2, RBM15, TEX14, ANKS6, CCT5, TUBB4B, USP1, KLHL8, CLUH, H2AC14, HSP90AA1, SESTD1, TBCD, CDCA3, PPAT, GPSM1, RANGAP1, TONSL, H3C8, AUTS2, RBL1, TSR1, NSD2, ARL6IP6, ITGB3BP, MRPL51, FBN1, ENOSF1, ARHGAP11A, H3C11, CNPY3, H2BC5, ATP5ME, CTPS1, JPT2, GEN1, CDCA2, SLC19A1, CRACD, FSTL1, SSRP1, RECQL4, SPSB4, ADGRL3, DLGAP5, DSG2, FANCA, SMC1A, H2AC21, TMPO, CEP57L1, MIER3, ANP32E, SCN7A, ASPM, DTYMK, TBC1D5, ACYP1, UBE2S, PGD, H2BC3, CEP192, ALYREF, RCAN1, FIGNL1, GPHN, HCFC1, UQCRQ, PFAS, PTGES3, TACC3, SUV39H1, SRGAP2, GAL3ST4, C21orf58, TXLNG, CPAP, MRTO4, HAUS5, SLC22A16, PUS7, RRP7A, BRMS1L, POLR2H, RFXAP, WASF1, MELK, H4C6, IMPDH2, ADA, H2BC7, CDCA7L, PHB1, TERT, ITGAV, PKMYT1, SLC25A5, H1-2, CDCA8, FIRRM, SLC26A3, TAL1, GEMIN4, BUB1, LRRC28, EXOSC9, NOLC1, HJURP, NKD2, IQGAP3, ZGRF1, NUP85, RPH3A, SLC16A10, ZNF90, C1orf159, MCM4, SNRPB, SMARCA4, CEP76, POLR1E, F8, EED, LIN9, SHQ1, TK1, H4C8, SCRIB, H1-5, CDC20, AIG1, RBFOX1, MCM10, FANCB, NDST3, LRRC20, RMI1, PLCXD1, H2AC20, APEX2, TRAIP, NUP155, COL24A1, THUMPD3, FAT1, RFC2, DNTT, GPC2, RPS7, USP54, MCM3, YEATS4, MAP3K20, NCAPD2, TNPO2, FANCD2, H2BC14, SNRPE, LAMP3, NOTCH1, XYLB, AAAS, MRPS21, RPL41, POC1A, LSM4, HAUS6, PFKM, NUP214, ZNF682, SACK1D, SCARB1, BARD1, CEP128, HIRA, ESPL1, PRTFDC1, FANCI, C1QBP, RPS16, XRCC3, CEP20, DKC1, BEND3, RAD21, G2E3, RBBP4, PIDD1, POFUT1, MLST8, PBK, TTF2, COX6C, NRM, MASTL, CAD, REEP4, FBLN7, H2BC6, C14orf39, PRR11, GINS2, TRIM16, UTP4, CENPP, MCM7, PMEPA1, CKAP2, CENPM, SAXO6, NEU3, BUB1B, SRSF7, PCBP3, SKP2, CPSF3, ANAPC11, ICMT, CLNS1A, ATAD5, SRRT, CDH2, DGKH

Column: 41467_2025_61222_MOESM5_ESM.xlsx-DE_markers_TAL1_scenic_reductio-gene
Genes (1564): KCNN4, EGLN3, RNF26, TNRC18, H2BC3, H4C4, NRM, PRKCH, RPS6, NKG7, PRKDC, HNRNPLL, LRFN2, UBASH3A, LGALS1, HJURP, NCAPG, SNX20, ASF1B, BACE2, DLGAP4, CBLB, MLEC, FLI1, RFC2, SHMT1, RAD51AP1, CEP152, ARHGAP15, KIF20B, WDR62, MYO1D, CKAP2L, ERLIN1, TRIM16, ZSWIM8, KIF3A, SVIL, CCDC18, ZNF726, TRAP1, TCP11L2, HIRIP3, ALOX5AP, BRMS1L, SMS, ARRB1, STIL, DCBLD2, GALNS, BCAS3, LPXN, CD8A, TTK, TEC, PAWR, RBFOX1, PPP2R5A, ISG20, CCHCR1, KMT5C, NCAPH, CCSAP, CDC20, PUS7, FRMD4A, OSBPL3, TNFRSF21, JUN, ATP2B1, MRPL11, ARHGAP31, MCM7, SARAF, SKI, MELK, XRCC2, RPL36, ORC6, PYHIN1, SFXN2, INPP5D, SCART1, REXO5, CDCA7L, SMAD3, SRPK1, TMEM132D, DAB1, POLR1E, ORC5, COL24A1, H2BC12, ARHGEF3, MPP1, SCMH1, RMI2, SMAD1, CABLES2, PAXIP1, TNPO2, SHMT2, PA2G4, UCK2, PAQR4, PLXNA1, HAT1, NAP1L1, AMPD3, MACROD2, H4C6, RAB8B, PRTFDC1, CRPPA, BMAL1, PLCB2, TK1, RGCC, MRTO4, CTDSPL, CTDSPL2, PHLDB2, RAD51, GTSE1, TGFBR1, MIS18BP1, PRUNE2, PCNA, TRIM9, KIF18A, RIPOR2, CD226, SLC44A1, ROBO1, NET1, NCALD, RPL23A, HKDC1, NUCKS1, GNB1L, SRGN, PLK4, ACOT7, GFI1, CHTF18, HPRT1, GSTCD, SNX5, SACK1D, NHP2, NUCB2, TP53INP1, PPA1, CEP76, WDR76, MKNK1, COPS8, STN1, PDSS1, ZRANB3, SP100, DSCAML1, LSM2, ZNF44, RSAD2, H2AX, EPB41L2, DUT, CRTC3, TNFRSF14, NGF, CEP70, SSRP1, CLUH, PHGDH, CHEK2, ALDH1A2, TUBGCP4, TOPBP1, RAD51C, AHCY, MAD2L1, H2BC9, KHDRBS3, ADAM8, RBL1, E2F7, ALYREF, MSN, DUSP10, LPAR5, PPP1R15A, PGP, CUBN, MED12L, FAM221A, PLK1, UNG, RAD54L, CCT6A, UCP2, CEP20, PRKX, PPP2R3B, CELF2, ST6GAL1, MZT2B, H2BC8, GXYLT2, GMPS, DENND5B, IRS1, SLC35F3, PRR11, GSDMB, SORT1, FLNB, ATN1, WDR5, ADAM9, KLF6, PLEC, JAKMIP2, NRIP1, TFPI, SYK, RAPGEF5, CD1B, NDUFAF6, SHCBP1, DDX60L, MCTP2, PPP1R16B, AHNAK, PHYKPL, APEX2, YES1, NUDT1, AKNA, SRM, SLC12A9, NASP, KLF7, ADAMTS17, IL16, KANTR, RUNX2, ZCCHC8, CSMD1, TUBB4B, EZH2, NETO2, SYNE3, ANKS6, CENPE, KLF2, ZNF682, CIT, ANXA2, CASP8, SREBF1, CD27, POLD1, MCMBP, MCM5, PSMB2, CSE1L, RHOU, H2AC14, H2BC7, UBE2H, RFC5, FMNL1, GDF10, DOK2, PAG1, GGA2, FGFR1, ARHGAP9, RUVBL2, RASSF1, SPC24, CHRAC1, IL4R, KIF4A, ZNF519, CENPX, LSM4, H2AC13, LSS, CAB39, CEP131, EEIG2, ESPL1, ADGRL3, OPTN, SLC25A37, HGH1, HPGD, RPL41, RGS6, IKBKE, IGFBP2, STIP1, FANCG, ALG5, PREX1, TFDP1, AIG1, HACD1, DTYMK, ZNF331, LST1, AK2, DENND3, FBL, H2AC25, RORA, H2BC11, ZMAT3, B3GALNT2, SIMC1, REL, TPST2, DHFR, GPC6, SIDT1, CD84, PLCXD2, RBBP8, TBCD, PKN3, CLIP2, RGS18, SRRT, TRAIP, HDGF, IL9R, STMN1, GINS1, DMTN, ETS1, RAP1A, C1orf159, GPSM2, MFSD6, SEL1L3, PRR3, FURIN, LRP6, CRY1, ATRNL1, H2AC6, PBXIP1, TPO, CEP295, ABTB3, ORC1, SETBP1, CENPV, ILF2, GAL3ST4, AGBL5, PAK1, FANCI, GALNT2, STK3, ILDR2, GAPDH, PCBP3, ITGAV, SMAD6, PGGHG, NCAPH2, S1PR1, SLC2A6, HSP90AA1, ST6GALNAC1, RPL23, MASTL, PEPD, CKAP5, RPS16, PLCXD1, TERT, LMNB1, GINS4, CISD2, SCML2, ATP5MC3, PROM1, CDC45, CDC25A, RARA, BCL6, S100A4, ECI1, HSPD1, DSG2, ANP32B, RASA3, NCAPD3, ANO9, SLC38A5, GRK3, MYO15B, NDUFS8, ITSN2, TAGAP, PLXNA3, KLHL15, PTK2, ADAMTS10, HLTF, LIPC, JARID2, TXK, COA1, H4C5, IKZF3, PTPRG, NSD2, CCP110, H2AC4, MAD2L2, CISH, UGT3A2, CAD, KDM4B, ABCC10, ZYX, SCML4, SUSD6, JAK3, ZC3HAV1L, POLE3, ZNF711, RASGRP2, MCL1, H1-4, KRT1, CKS2, RACGAP1, H1-2, CYCS, HSH2D, DEPDC1B, DIO2, CDK1, USP9Y, CEP41, NDRG1, H3C12, SNRPE, PLCL1, ALCAM, SH3TC1, FHL1, KIF22, TTC7B, RTTN, SGO2, NCOA3, H3C10, CDCA3, CHAF1A, STXBP1, SAC3D1, DENND5A, TROAP, ZNF90, PABIR2, BRIP1, H2BC21, NEURL1B, TRAF3IP3, NFKB1, RPH3A, RNF166, CPAP, CAPS2, IPO5, MAGOH, SNRPD1, PMEPA1, PSMB5, REEP4, PPP1R9B, CEP57L1, DMD, H4C9, EXO1, ADCY7, SLC9A9, CYTH4, NCAPG2, BEX3, SLC6A16, PPIA, UBE2E2, EML6, TRPV2, MEF2D, RNF130, ELF4, PRR7, PPIL1, TMEM106C, TRANK1, LINS1, ZNF367, E2F1, SLFN5, NBEAL2, SLC25A24, ADD3, ACYP1, LSP1, SNX14, CCDC88B, CYC1, H2AC11, KLHL23, MCM4, PRPS2, PXN, MACROD1, RRM1, USP1, SF3B5, BCAT1, SIVA1, CLNS1A, ZAN, MRPL27, NUP58, BCL2L1, ATAD2, NFIX, RNF157, TUBA1B, ITGA6, TIAM1, PPIH, H2AC21, CCDC102A, USP35, CLSPN, RASAL3, SLFN11, NCOR2, CCNF, PABPC4, TCF4, SUV39H1, PTGER3, CDC7, DDX39A, LZTFL1, SNRPA, RBM15, RBMS1, GLG1, SNRPB, RAD23A, NTM, H2AC17, IZUMO3, S100A10, TTLL12, ATP2C1, TMEM201, CASK, FANCA, ACYP2, NCOA7, FGD6, HELZ2, SYTL1, PGD, GPHN, ITGB1, KIFC1, PFKM, RAP2B, EMP3, UBA2, DDX11, RPS21, KHDC1, MYBL2, NCKAP1L, HACL2, H3C3, SLCO3A1, RECQL4, H1-5, RHOF, WWOX, ITPR1, GINS3, EAF2, GRM7, TANK, ADCK2, IL1RAP, MFSD2B, KNL1, THOP1, CDC42SE1, PLS1, SIK3, HMGXB4, DCC, MPP7, EIF2S1, VCL, SELENOI, PBK, MARCKSL1, SRGAP2, TAGLN2, H1-3, NCAPD2, HAUS8, ESYT1, DCHS1, CDK17, AP3M1, LTB, PKD2, PREX2, DTX1, PIP4K2A, SLC26A3, HPS4, LIG1, IQGAP3, MICAL2, CCDC14, SCN8A, MVP, ZFAT, ARHGAP11A, SESTD1, WDHD1, WEE1, CORO1C, DBF4B, SGTA, POLDIP2, IFRD2, GPC2, NFATC2, CDC6, SPDL1, CPSF3, AGPAT4, CARHSP1, ABCA2, BOP1, RBBP4, FHL2, LRRC45, ZNF85, CALN1, TSR1, LCP2, TTC39B, NUP214, CEP97, TBC1D16, CEP112, DENND4A, TNFRSF1B, SLC12A6, SBK1, TONSL, SH3BP5, CHEK1, FAM111A, TRIB2, THUMPD3, SPSB4, CNTLN, NIBAN1, SLC25A40, ZNF385D, HECA, CDH18, H3C7, VSIR, COX7B, FOXRED2, STK38, CDH23, NUP205, CCDC7, SEMA7A, NPM1, RPL27A, CNPY3, EIF4A3, BBS9, POLH, COL6A2, H2BC14, GINS2, NOM1, LRRFIP1, C1QBP, SIGLEC6, KIDINS220, TMC8, CENPI, DPP4, ACTL6A, MRPS21, CHRNA3, PIK3R6, PSAT1, TMEM38B, RTRAF, GXYLT1, F8, SH2D2A, BUB1B, UQCRQ, RSRP1, NFKBIZ, ECT2, STK4, MINDY2, BANF1, FBN1, POFUT1, NUP35, TGFB1, NUTF2, MGLL, YPEL5, DNAH1, RXRA, SLC29A1, MYO1B, CENPO, STING1, PI16, MCM2, CASP2, DLGAP5, RASSF2, LMNA, VDAC1, SPARCL1, ABR, MRPL57, IL21R, FAM117A, CPEB4, BRI3BP, MSH6, TUBG1, CENPU, SCARB1, EEF1B2, SACK1G, CNR2, ITSN1, CA5B, ME3, SCN3A, DNMT1, FSTL1, HBP1, TUBA1C, KIR3DL2, ATAD3A, NEDD1, S100Z, PDE3A, TNK2, VRK1, SAMSN1, CEP55, TESPA1, P2RX4, MICAL3, STAM, FGD3, PPIF, HIRA, TAL1, FRMD6, LUZP2, C21orf58, TMEM132C, CFLAR, CCDC32, CNN2, RAN, MAML3, FOXM1, ACAP2, DGKD, POLD2, CDCA8, PGPEP1, CCDC138, B3GNT2, HMGB3, PCGF6, H2BC15, IPO7, NDUFB11, HERC1, DNASE1L1, TYMS, LMNB2, ZW10, DDIAS, CFAP20, SH2B3, BMPR1A, CPNE2, FLT1, COTL1, AK9, ACAP1, DTL, TET2, MIER3, NDST3, SMARCA4, DNTT, CASP8AP2, CBX5, ZNF730, CENPP, DSN1, SPRED2, SOS1, ARL15, SLIT1, SH3BGRL3, SLC2A3, AFG2A, CCSER2, ANTXR2, SPRY1, PIK3CD, CACYBP, EXOSC2, TNS3, STAT3, CDH7, ST6GALNAC3, LAMP3, PRMT2, ITGB2, MRPS2, NEDD9, TSPAN2, JAM3, CCNE2, STK17B, FXYD5, CDK4, UCHL5, NOAZFP, RUNX3, SLC1A4, CDT1, ARMC1, PSTPIP1, UBR7, SKAP1, CALCOCO1, EMILIN2, SAE1, RHOH, HAUS5, SMC1A, ASAP2, AKAP13, TXLNG, PHB1, ABTB1, STS, VKORC1L1, HSPH1, PEX5, CCT4, PIM1, HCFC1, H3C11, PPP3CA, NUDT21, TRERF1, RGS14, MAP3K7CL, AKR7A2, TFDP2, SHQ1, TOMM20, BIRC5, ESCO2, FKBP4, ZFP36, FBXO5, BIN2, TSPAN14, TFAP4, H2AZ1, QKI, MTRFR, MVB12B, EHBP1L1, STEAP1B, ANAPC11, ANXA5, MNS1, MBP, LLGL2, H3C1, CAST, PSAP, POLA1, RCAN3, GNB4, MEX3B, NDC80, IQSEC1, RTCB, JADE1, ENOSF1, ATXN1, MAST4, CDK5RAP2, CDK2, APOBEC3F, NUF2, ARID3B, JUND, OTUD3, ZGRF1, RPA3, CCT5, LRRCC1, TOP2A, TMEM11, BICRAL, GSG1, SLCO5A1, GSTP1, PDE10A, SGCD, ATP5ME, ANP32E, DOCK11, TNIK, INCENP, RIF1, MKI67, SYNGAP1, LAPTM5, CDC25C, HNRNPD, KLHL8, TXNIP, TTC39C, CEP128, RCL1, USP54, CENPF, SP110, RHEX, NLGN4Y, ATP8B2, LYL1, PLCL2, HDAC9, PRMT3, SHANK1, LRR1, TRIP13, MYO1G, NUP107, HNRNPAB, RBBP7, ATIC, XYLB, PHLPP1, GJC1, CDH2, JAK1, TM7SF3, ATP5MC1, SCN7A, KIF18B, CLSTN3, GEN1, MCM10, AURKB, NOTCH1, BRCA1, BCL11A, TPX2, SLC12A7, MYO1F, JADE3, H2BC4, H2BC5, FANCL, E2F4, KNTC1, DEK, TUSC3, POLR2D, TIMM13, CERS4, RFC3, RFWD3, H2BC18, FANCD2, CENPK, SCRIB, SAMD3, PARPBP, NUP37, UBE2T, LRRC58, CD53, XYLT1, RARG, NIBAN2, ALG3, CCNA2, SFXN4, FBLN7, ZBTB20, MLST8, ABCA7, APOBEC3G, IQCN, HAUS1, FANCB, GALNT10, KMT5A, ARL6IP5, MXD3, NOLC1, ERH, MYO7B, DBF4, CKAP2, SKA2, KDM7A, MEA1, SPECC1, LRP4, NOTCH3, NFYB, TCFL5, PLXNA4, H4C3, BIN1, METTL21A, MAP3K1, EZR, SLC17A9, CEP78, CCDC57, DLAT, CNTROB, LARP1B, PLCG1, ARHGAP33, AUTS2, RPS5, BHLHE40, MTHFD1L, GNG2, ALDH5A1, DHRS3, HADH, OGFOD1, SLC22A16, MICAL1, H2AC8, LTBP1, SASS6, PSMG1, NOP56, ABLIM1, NLRP1, CASP10, MCM3, IL32, C12orf57, SENP1, ADCY3, G2E3, MELTF, PTPRC, DNAAF9, BCL2, CD52, ADGRE5, RRM2, VIM, HIP1, DYNC2I2, FCMR, WDR4, STAT4, HAUS6, CASKIN2, NUDCD1, KIF2C, SLC1A3, CCDC69, GAB2, TEX14, ARHGAP23, SLC8A1, WDR12, SRSF7, DIAPH3, IGSF9B, TBL1X, UTP4, KIAA1217, CCND3, CD69, CD1E, CD40LG, PTPRJ, STK10, WASF1, PSIP1, GRAP, CRACD, GLIPR2, PXDN, BTBD3, IL27RA, CAVIN1, SEMA4A, TANC1, PSD4, ELP5, NEMP1, NECAB3, GATA3, PNRC1, ATAD5, PIDD1, MGME1, SLC19A1, CACNB2, AP1G2, MCM6, EXOSC9, SMC3, CDKN2C, UNC119B, HELLS, WDR81, H2BC13, MPND, TP53, SAXO6, PALS1, IQGAP2, ARPP21, ASRGL1, OXCT1, ZNF618, CTNNAL1, RAD18, LMBR1L, RAB37, MAP3K20, KIF11, FIGNL1, BEND3, H2BC6, TAF6, RPS12, USP37, SLC2A13, ADGRB2, SELPLG, CYTIP, BRCA2, PPAT, SLC7A1, CENPH, ZFY, PTPN3, NUP155, ZFP36L1, KRT73, PTPRD, ANKRD44, TEX2, NAXE, DSCC1, HMGN2, UTP14A, EIF1AD, PKMYT1, S100A11, ARHGEF1, MND1, RNASEH2C, LYAR, SLCO4A1, PPARGC1B, RAD54B, NETO1, KHSRP, FANCM, KRT72, SAMD12, CCDC86, MRC2, ABCG1, ZBTB16, POLR2H, SKA3, POLE2, TMPO, POGLUT3, POLD3, RAD21, ADA, ANXA1, GAS2, CD44, BAHCC1, CEP192, TMA16, SELL, NEO1, MAT2A, IFITM2, BIRC3, KIF23, DNA2, HELB, TBC1D17, RRP7A, TICRR, TMEM237, FUNDC2, LRRC20, TSHR, GKAP1, STOX1, ANTXR1, H4C8, ZMIZ1, CSGALNACT1, POLQ, PARD3, NCKIPSD, POU2F2, TMC6, CALM1, CDCA7, TRPS1, KIF14, KIF15, PTGER4, XRCC3, PLEKHA7, ADAM22, SEPTIN11, HNRNPF, RPA2, VASH2, TDP1, MZB1, LSM3, ANXA6, H2BC17, GAB3, CCNB2, TRAF1, RPS2, SEC31B, LRP10, SENP7, JPT2, SPOCK2, SLC39A10, FAT1, SEPHS1, PM20D2, RNFT2, R3HDM4, IMPA2, CYLD, GEMIN4, TACC3, MYC, CHAMP1, GUCY1B1, USP28, DKC1, CNOT6, CENPM, EPHA4, GDPD5, PRXL2A, HES4, ITK, MRPL4, PRKCB, SUPT16H, CDC42SE2, RCAN1, POC1A, SLC16A10, ITGB7, LRRC28, ICMT, ACO1, SLA2, MMS22L, CHAF1B, DCK, ST3GAL1, SH3BP2, MRPS34, TUBB, LEPROTL1, PDE3B, RANBP1, FIRRM, INPP4B, SNRPF, H2AC15, PIK3R5, DGKH, AK5, RCC1, WASHC3, CCT3, NDC1, SLAMF1, MAST2, HFM1, PSMC3, CLPP, MPHOSPH9, SIGMAR1, CCDC171, C16orf54, MAP3K12, MTURN, TIMELESS, SLAMF6, SPC25, SLC44A2, CDC42, KPNA2, RANGAP1, FOSL2, UBE2S, EEF2K, ATP10A, SLC16A1, ZWILCH, RAG1, RPS13, IMPDH2, PCED1B, GOT2, ZNF831, BCL9L, GMNN, WDR90, UBL4A, ADAM10, CCNB1, DCTPP1, H4C2, OIP5, RPS7, PLK3, TNFAIP2, KIF20A, ST13, PIK3CB, PKP4, H2BC10, CCNI2, CTSH, PTGES3, NLE1, ZNF862, TPI1, PASK, MRPL51, RFX8, CEMIP2, AOAH, BUB1, ADGRA3, SGO1, TES, PFDN1, SRGAP2C, NDUFA1, BARD1, RFC4, PEX5L, CTPS1, SNRNP25, ADAM19, CSRNP1, RFXAP, H2BC26, H2AC12, MRPL37, TBC1D5, DAPK1, MTBP, H2AC20, ARHGAP30, BUD13, HMGA1, CDC14A, NUCLEOLIN, RRAS2, TRIM2, NUP85, IDH2, ZWINT, RCCD1, NKD2, PRDM11, CEP72, CCDC85C, CDCA2, HMGB2, VMA21, SMC2, FIG4, MDFIC, QSER1, E2F8, RPL8, MZT1, USP15, GPC4, ITPKB, MYADM, CARD11, ZNF43, ATP5PF, SCG5, KIF24, SLC15A2, SLC25A5, CAPN2, SEPTIN8, SAMD9L, NDUFB10, RPS15, ABCA1, TMBIM1, MTHFD1, XRCC6, TCF19, BMAL2, ANLN, CREB3L2, CMSS1, CENPA, PFAS, UHRF1, GTF3C5, SKP2, BAZ1B, CENPN, RIMS2, HEATR5B, PAICS, MAJIN, NEIL3, ESF1, H4C13, BACH2, S100A6, FAM107B, ARHGAP25, GPCPD1, C14orf39, KPNB1, CLEC2D, GPSM1, AAAS, NLGN4X, COX6C, PPM1G, YEATS4, LIN9, SRSF10, THRB, CTNNA1, TEP1, SYNE1, MDH1, CLEC2B, CDCA5, FLNA, SMO, ITGB3BP, RAB11FIP1, EBNA1BP2, HIVEP1, RNF150, DHX15, H3C8, CDCA4, SMC4, RMI1, PSMB9, KDM4C, H4C1, EED, NOCT, CCDC150, RPL38, PLEKHA2, NEDD4L, COXFA4, CR2, ARL6IP6, TTC9, KMT5B, NEU3, TTF2, RPS6KA1, POLE, SFXN3, CIP2A, TSC22D3, TMEM43, PITPNM2, H3C2, FAM111B, PRIM2, USP49, PLXND1, ASPM, PARP15, RPLP0, BLM, TMEM236

Column: 41467_2025_61222_MOESM6_ESM.xlsx-Blasts_regulons-TF; 41467_2025_61222_MOESM6_ESM.xlsx-Stem-like_regulons-TF
Genes (36): MYC, JUNB, E2F3, FOSL2, FOS, TBX21, JUN, HES4, MYBL2, CEBPE, IKZF1, RUNX3, E2F1, FOXO1, SMARCA4, REL, ZMIZ1, KLF13, E2F2, HCFC1, FOSB, KLF2, ENO1, BHLHE40, BRCA1, RUNX2, ETS1, SREBF2, FLI1, NFKB1, MAZ, KLF6, LEF1, NFKB2, TFDP1, RELB

Column: 41467_2025_61222_MOESM7_ESM.xlsx-Regulons_per_patient-gene
Genes (134): TCF7, ETS1, E2F2, JUN, XRCC4, BCL11A, STAT4, HCFC1, FOXP1, SUPT20H, FLI1, HDAC2, TP73, NFIC, ATF4, FOXJ3, MYBL1, BCLAF1, TCF7L2, TCF3, RAD21, SOX4, ELF2, NFATC2, FOXN2, SIN3A, RCOR1, RUNX3, KLF2, POU2F1, UBTF, NFATC1, CREB3L2, TFDP1, CHD1, TBL1XR1, BRCA1, RUNX2, ATF2, PAX5, MEF2A, SPI1, TBX21, IRF2, MEF2D, BRF1, FOSB, MAZ, RUNX1, ELF4, ELK4, ERG, ZBTB7A, STAT1, IRX6, PPARA, HOXA3, RARA, REST, MEIS1, TLX1, SREBF1, FOS, POLR2A, E2F7, TAGLN2, ZFX, SMARCA4, FOSL2, E2F1, YY1, RB1, RXRA, TRPS1, CEBPE, ARNT, ENO1, MYC, E2F3, NRF1, CREB1, FOXO3, IRF1, PBX3, LEF1, SETBP1, KLF13, ATF3, BHLHE40, MAFK, ZEB1, NFKB1, KLF7, XBP1, STAT5A, MAF, TFEC, ZNF91, FOXN3, RREB1, ZMIZ1, TCF4, NFE2, SOX5, EZH2, SP3, MEF2C, IKZF1, TAF1, IRF7, BBX, KDM5A, KLF6, STAT5B, GATA3, STAT2, ETS2, FOXO1, ETV6, GATA1, SREBF2, ATF6, MYB, MTA3, WT1, MYEF2, STAT3, PRDM16, CUX1, MYBL2, EP300, JUND, ELF1, ONECUT1

Column: 41467_2025_61222_MOESM8_ESM.xlsx-list_of_splicing_events-Gene; 41467_2025_61222_MOESM8_ESM.xlsx-list_of_splicing_events-hgnc_symbol
Genes (715): ILKAP, CAPZB, SNF8, ARFGAP1, GAPDH, ATP5MF, OGFR, EIF4G1, KANSL3, SCAMP4, PPIA, DDX5, RANBP1, ETHE1, EHD2, KLC2, TAF15, FDFT1, RNPS1, DDB1, TRIM14, RHEX, AKAP8L, ACO2, COTL1, NUMA1, TRRAP, DOCK8, HUWE1, PTMA, GTF3A, BTN3A3, IP6K2, SF3A2, MCRS1, MYADM, TMEM63A, LRCH4, TUBA1B, CARS2, GRK2, BCL11B, KDELR1, GUK1, RBL2, RUNX1, AHNAK, ACLY, ATP2A3, FNBP1, CNPY4, GUCY1A1, UBE2I, NBEAL2, NONO, HSPA8, DMTF1, DENND4B, PLCB1, FUS, MYO7B, ZNF276, POLR1H, CAP1, TMEM258, TPM4, GALNT6, CEP128, NDUFB10, FGFR1, DDX41, CASP2, EEF1A1, MACROH2A1, RNH1, PTK7, RANGAP1, MAPKAPK2, SYTL1, PRPF31, PLXNA3, QRICH1, PTP4A2, FADS2, ZC3HAV1, DCTN2, RPS6KA4, DDX39B, PPAN, NFIC, COMMD4, PRC1, TRAF3IP3, CDK5RAP3, SART3, EXOSC2, PUSL1, SLC41A3, CIB1, CDC42, YARS1, MCM3AP, CYFIP2, NASP, CCM2, BTF3, ARPC1B, KPNB1, NCOR2, FERMT3, PPP2R5D, TOMM6, PIK3C2B, USP7, TRAF5, SLFN11, PSD4, AKAP13, OSBPL9, CCND3, ITGA5, HNRNPA1, C1orf35, EIF4A1, PHF20L1, RBM5, ITGAL, RBBP7, SEC61A1, D2HGDH, ARIH2, TXNRD1, SMARCB1, TMEM94, RFC4, KDM5D, NFKB1, FAM193B, SRSF10, BRD2, SRSF7, TBCD, AKT2, ADARB1, NDE1, METTL17, WDR1, NOL4L, CXCR4, PPDPF, DCAKD, MORF4L2, ZFPM1, TCP1, ACTR3, SSBP4, PABPC1, RPS29, ROMO1, MTA1, CD46, SARDH, TNFRSF14, KMT2B, AP2B1, NFRKB, ST18, FBRSL1, ARHGAP4, UNC13D, LIME1, BRD9, PCGF5, HNRNPH1, H3-3B, P4HB, CYTH1, CNTRL, SH3TC1, MED13L, MOV10, SNRNP200, AKT1, PCNT, HP1BP3, ACIN1, GIT2, SUGP2, RPS21, EIF1, PLEKHO1, PLCG1, ZWINT, DYNC1H1, SMARCE1, JMJD8, CNBP, ARHGAP9, SDF4, RNF166, INF2, TEDC1, SSH2, ARHGEF2, CARHSP1, ARMH1, PIK3C3, SPATS2, RPL4, MARK3, PGGHG, DDX23, SNX5, NLRC5, COA4, PRPF3, HGS, RPS16, RPL37A, UBR4, STK10, STAT1, HDAC7, CENPX, RNASEH2B, ATG16L2, RPS19BP1, HNRNPF, CCAR1, FANCI, LY6E, CD247, KANSL1, C6orf62, MED12L, DENR, PCBP2, MARS1, CIT, SPINT2, ARHGAP27, MYO9B, ANXA2, GNL3L, AIMP1, STAT5A, RPLP0, POLE, LEF1, SPTBN1, EZH2, SPINDOC, HINT2, RAF1, ACADVL, ARHGAP30, CDCA7, SCN2A, EHMT2, PABPN1, SLC38A10, HMGB2, HSPD1, RBMX, CSNK2A1, NARF, CYBA, STARD3, CLCN7, RHPN1, ATP5IF1, NREP, RIPOR2, GHITM, GNPTG, TRA2A, CSTF1, GOLGA3, RBM3, NPEPPS, POLR2B, RPLP1, SPG7, NKD2, NHP2, ADGRG1, PTOV1, CNOT3, ZNF207, PBXIP1, RPL32, ARHGEF1, UBE2D3, TMC6, ING5, TMEM260, STK25, RNF10, FDPS, SNRNP70, AMPD2, STUB1, PKM, HINT1, SLC20A2, TESC, TTLL5, ERCC3, SELENOH, EHMT1, PARVG, RPS5, KPNA2, DKC1, MACF1, EVL, MTCH1, ATF4, SLC38A2, VPS28, NCKAP1L, GPS2, BTN3A2, CASP4, UBA1, PNPLA2, CTBP1, RPL10, MED24, LENG8, CDK11A, FMNL1, EIF4A2, HSP90AA1, RBFA, RPL13A, LCK, ITGB2, SMARCA4, PSMD7, AHI1, NPLOC4, RIF1, EWSR1, SLC4A2, BCL7A, GCC2, SPNS3, TRA2B, ARID1B, BAX, CD164, GATAD2A, TACC3, PSMB8, ZAP70, SBF1, P2RY11, MARF1, RPS10, CAMKK2, CIRBP, OAZ1, YDJC, ZFAND4, IKZF1, TSC22D3, ETFA, ACAP1, SREBF2, AKR1B1, MTG1, ABCC10, STXBP2, DAZAP1, ANKRD36C, TPT1, EEF1D, KLC1, AP1G2, INTS11, FHIP2B, HMGN1, MLLT10, CCNL2, DUS1L, MFGE8, ICAM3, NOTCH1, SRRM1, TOP1MT, SYNRG, PTTG1IP, PML, RPL9, CPNE1, GNAS, RPS3A, RPL21, RASGRP2, CRIP1, RPL27, PSMD11, PNKP, HDGFL2, CTSH, BPTF, IL10RB, MIF4GD, LST1, ANKRD52, DDX51, PSTPIP1, PRMT7, NR2C2, MYO18A, PLK3, BCL11A, NDUFAF8, RPP38, STK38, DDX17, HDLBP, CCDC92, EIF4G2, TLE4, NDUFV1, ZC3H4, DOCK2, HDAC4, PPP1CB, EIF3E, ZMIZ2, RPL23, RSRC2, TOR2A, ADA, ZZEF1, KIF22, RPS2, TSTD1, DDX39A, SLC3A2, PTGES2, EXO5, ARID1A, LMAN2, PI4KA, DDX11, MGAT5, GBF1, ARFGEF2, COPS3, NUCB2, SEPTIN1, BECN1, AP3D1, RBM39, AKNA, RPL3, INPP5D, IKZF2, WDR62, ABHD17A, PPIB, FANCG, SF3B2, MYL6B, QSOX2, HNRNPD, DPP7, UCP2, DNMT1, CD3D, CHERP, NT5C3B, SLC35E2B, DGKZ, RACK1, MYO15B, VARS1, NCBP2, USF1, LTB, RNF123, C11orf58, C12orf57, MX1, TUBB, NRROS, KCNA3, ARHGAP45, TCF7, DIDO1, RPTOR, TMEM259, PSAP, NPIPB4, TTC3, OSGEP, YBX3, FYB1, KDM5C, SEPTIN9, FOXP1, IRF1, GRIPAP1, FLOT1, PCNX2, PFKP, ATP13A3, UBTF, MAP2K2, MPDU1, RPS27, OSBPL8, RASAL3, XAF1, ADRM1, MYL6, ECT2, AP2M1, KIF23, ACYP1, CARMIL2, STK40, PRKACA, TUBA1A, MLLT6, FAM120A, STIP1, HPS4, NOP56, CLN6, ZBTB17, MAPK8IP3, GTF3C5, HNRNPC, ESPL1, RPL15, STAT3, SRRM2, HMG20B, HNRNPDL, UBE2G2, TMBIM6, TCEAL9, FADS1, CYC1, EIF5, ZC3H13, SRSF5, PPP4C, HNRNPU, MGRN1, PLEC, YIPF3, IKBKB, UBAP2, MED12, ANKRD11, CELF1, PFAS, ADGRE5, MYB, ARMC8, SSRP1, PPP2CA, LSS, HLA-C, CCNL1, SNRPB, EXOC7, GPI, MSI2, ST6GAL1, HDAC1, PYHIN1, PSMD13, ACAP3, DBNL, DYNLL1, ACTN4, CNDP2, MAT2A, JAK3, RPL34, CALM2, HRAS, XRCC5, HNRNPA2B1, CTDSP1, DLG1, DDB2, STRIP1, CHD2, GSDMD, RBM14-RBM4, MAN2B2, SRSF2, RCBTB2, NUP85, FAU, WNK1, ZNF219, CDK2, KLF6, RFX5, IVNS1ABP, MYEF2, MTHFD1, RALY, GMFG, MTERF4, PTPN11, EZR, ANAPC11, FIP1L1, ACD, DCTN3, NUP214, MRPL52, FANCA, NACA, WDR6, OS9, ITGA4, ACTG1, SRSF4, UBASH3A, DGKA, RPL12, VPS29, TMC8, VEZF1, MSMO1, SLC2A4RG, HLA-B, RPS24, MTOR, KDM1A, NCAPD3, PHB2, OTUB1, CD44, IRF3, PTPRC, MED15, EXOSC8, FLNA, SYNCRIP, UBC, MCM7, PHKA2, PCBP3, ACTB, DENND2D, MBTD1, GTPBP4, ZNF107, SON, RANBP3, HSPE1, RPL11, PAM16, DCAF15, SRPRA, CASP8, FOSB, TUBA1C, CAMK2G, IL32, TRIM26, PRPF38B, RPL27A, MAP3K11, SELENOW, MCM4, HYOU1, LUC7L3, H2AZ1, FOS, ACAD9, HMCES, RPL17-C18orf32, ESYT1, TLE3, ITGB1BP1, SERBP1, COPB2, ILF3, MYH9, G3BP1, TBC1D10C, RHBDD1, DAPK1, GET4, RHOH, MBTPS1, PREB, UBE3A, TRAPPC3, MKI67, RBIS, USP3, ARRDC1, U2AF1, TESPA1, LDLRAD4, PAK1, POP5, TIA1, CDK16, NAP1L1, MROH1
